Gene lists read by software from the paper's tables and supplementary files (Rummagene). Names were converted to human gene symbols, whatever the organism studied; row order is not kept.

Genes (130): AMMECR1 SERPINB9 ERBB2 BRD1 MBD2 HSPG2 LTA4H NDUFV2 IFI27 SHQ1 ARL6IP5 HIBCH TCEAL4 WTAP VSIG4 MPHOSPH6 TGOLN2 HERC1 RAP1A CCT5 NDUFA5 TDP2 CIC PBK LAMP3 KLHDC3 ADCY9 CERK VPS13B ECI2 CFI CXCR4 CIZ1 OGA ZER1 ZNF106 MRC1 TBP PDGFRA TRMT1L PJA2 FLOT1 BTN3A3 SEH1L IGFBP4 PPFIA1 GALNT6 ADH1C TBC1D2B FANCI GARRE1 PDIA4 BLTP1 SPG11 ZWINT RB1 DPYS SLC35A1 CBX7 EPB41L2 JUP FAM8A1 CCDC93 SPCS2 SFRP1 SACS GCH1 EPS8 TSPAN13 FUT8 SEC22B TNS3 NUAK1 MCM3 IRS1 C4BPA NOTCH2NLA BNC1 SIRPA CXCL13 TSPYL1 FZD1 OARD1 DEK EXOSC4 EPCAM DGKZ NBR1 ELP1 PSMB9 H6PD ACTN4 TRA2B VWA8 IFI6 LYVE1 STAB1 GAS1 PTPRU FOSB RARRES1 GFPT2 AADAC JUNB AKAP11 CX3CR1 PTGIS SCN3B H2BC12 BLOC1S1 C6orf120 DOCK4 AFF1 TGFBR2 NDNF HTRA1 FKBP11 MRPL2 ATRX TMED10 HECA GPS1 SPOCK2 RCBTB2 HDAC4 PPL ARID5B THY1 OGN DLG5
Column: aging-12-103868-s001..docx-0-genesymbol
Caption: (Figure 2A). The univariate Cox model identified 130 genes associated with prognosis (p <0.05) (**Supplementary Table 1**)

Paper: PMC7695433
